Paper: PMC5149702
Source: Rummagene, which extracts columns of genes from supplementary tables. Genes are given as human symbols even where the study used another organism, and not in the table's order.

Column: SCI2016-7357096.nxml--Gene
Caption: All primers were custom made by Primer Design, UK, with the sequences shown in **Table 1**  Sequences of forward and reverse primers used for qRT-PCRMMP2MMP9TIMP1TIMP2TGFB1COL1A1COL3A1
Genes (7): COL1A1 COL3A1 MMP2 MMP9 TGFB1 TIMP1 TIMP2
